Paper: PMC12275331
Gene lists read by software from the paper's tables and supplementary files (Rummagene). Names were converted to human gene symbols, whatever the organism studied; row order is not kept.

Column: 12943_2025_2398_MOESM2_ESM.xlsx-S2-Unnamed_14
Genes (276): ABCA1, ABCB1, ABCC1, ABCC2, ABCD3, ABL2, ABR, ACAA1, ACAA2, ACACB, ACADM, ACADSB, ACAT1, ACLY, ACOT2, ACOX1, ACSF2, ACSL5, ACSM3, ACSS2, ACSS3, ADAM17, AGAP1, AKR1B1, ALB, ALDH3A2, ALDH5A1, ALG9, ALOX5, ANXA1, ANXA2, ANXA5, APOH, APOL6, APOO, ARAP2, ARHGAP26, ARNT2, ASAP1, ATM, ATP11A, ATP1A1, AUH, AXL, BMP7, C3, CADPS2, CARD8, CASP1, CASP8, CAT, CCDC88A, CCL3, CCNB1, CD109, CD55, CD74, CD86, CDH13, CDK19, CDKN1A, CEACAM1, CFLAR, CHPT1, CLTA, COL1A1, CPM, CRAT, CRYL1, CTSH, CUBN, CXCL16, CYBB, CYP24A1, CYP39A1, CYP4F11, DDHD1, DDIT4, DDX17, DGKA, DGKD, DGKE, DHCR7, DLD, DROSHA, DUSP1, ECHDC1, ECHS1, EDN1, EGF, EGFR, EHHADH, ENPP1, EPB41, EPHX2, ERBB4, ESYT1, ESYT2, ETFA, ETNK2, ETS1, EZH2, F2, FABP5, FCHO2, FERMT2, FLI1, FLT1, FNBP1, FTO, FYN, GDPD3, GK, GLDC, GLIPR1, GOT1, GOT2, GPAT2, GPC3, GPCPD1, GPD1L, HACL1, HADH, HDAC3, HDAC6, HILPDA, HIP1R, HMGCL, HMGCR, HSPD1, ICAM1, IDH1, IKBKE, IL12A, INPP4B, INPP5D, INPP5F, IQGAP1, IQGAP2, IRAK3, ITGB1, ITPR2, IVD, KDM3A, KIF16B, KIT, LGMN, LIPA, LPGAT1, LRP6, LSR, LY86, LYN, LYPLAL1, MAPKAP1, MAPRE2, MBOAT2, MDM2, ME1, MET, MMUT, MORC2, MTMR2, MYO5A, MYOF, NAPEPLD, NFKB1, NPC1, NSMAF, NTNG1, NTRK2, OAS2, P4HB, PAPPA, PAQR5, PBX1, PCCA, PCCB, PCLO, PCSK5, PCYOX1, PDE4D, PDGFRA, PDHA1, PDHB, PDK1, PDK2, PDSS2, PEBP1, PHYH, PIK3AP1, PIP5K1B, PLA2G7, PLA2R1, PLCB2, PLCE1, PLCG2, PLCL1, PLD1, PLEK, PLEKHA2, PLIN2, PLIN3, PLSCR1, PLXNA3, PMEPA1, POR, PPARA, PPARGC1A, PPP1R14B, PPT1, PRDX3, PRELID2, PREX1, PRKCA, PRKCE, PRKD1, PRKD2, PSPH, PTGES3, PTGR1, PTPN13, PYGL, RAPGEF6, RASGRP1, RBP7, RDH10, RDH11, RUNX1, S100A9, SCARB1, SCP2, SDCBP, SERPINE1, SFRP1, SGPP2, SH3YL1, SLC27A2, SLIT2, SMPD1, SNX5, SOAT1, SOD2, SORT1, SPARC, ST3GAL5, STARD10, STC2, STRA6, STX3, SYTL3, TADA3, TBL1XR1, TGFBI, TGFBR3, THEM4, THRB, TIAM1, TIPARP, TMEM150A, TNFAIP3, TNFRSF10B, TNFRSF1B, TNFRSF21, TRIM25, TRIM5, TTC7B, TYMS, UBR5, VAV1, VCAM1, VLDLR, WDFY1, YWHAH, ZDHHC2, ZDHHC3

Column: 12943_2025_2398_MOESM2_ESM.xlsx-S2-Unnamed_16
Genes (260): ABCA1, ABCB1, ABCC1, ABCC2, ABCD3, ABL2, ABR, ACAA1, ACAA2, ACACB, ACADM, ACADSB, ACAT1, ACLY, ACOT2, ACOX1, ACSF2, ACSL5, ACSM3, ACSS2, ACSS3, ADAM17, AGAP1, AKR1B1, ALB, ALDH3A2, ALDH5A1, ALOX5, ANXA1, ANXA2, ANXA5, APOH, APOL6, APOO, ARAP2, ARHGAP26, ARNT2, ASAP1, ATM, ATP11A, ATP1A1, AUH, AXL, C3, CADPS2, CARD8, CASP1, CASP8, CAT, CCDC88A, CCNB1, CD109, CD55, CD74, CDH13, CDK19, CDKN1A, CEACAM1, CFLAR, CHPT1, CLTA, COL1A1, CPM, CRAT, CRYL1, CTSH, CUBN, CXCL16, CYBB, CYP24A1, CYP39A1, CYP4F11, DDHD1, DDX17, DGKA, DGKD, DGKE, DHCR7, DLD, DROSHA, DUSP1, ECHDC1, ECHS1, EDN1, EGF, EGFR, EHHADH, ENPP1, EPB41, EPHX2, ERBB4, ESYT1, ESYT2, ETFA, ETNK2, ETS1, EZH2, F2, FABP5, FCHO2, FERMT2, FLI1, FLT1, FNBP1, FTO, FYN, GDPD3, GK, GLDC, GLIPR1, GOT1, GOT2, GPAT2, GPC3, GPCPD1, GPD1L, HACL1, HADH, HDAC3, HDAC6, HILPDA, HIP1R, HMGCL, HMGCR, HSPD1, ICAM1, IDH1, IL12A, INPP4B, INPP5D, IQGAP1, IQGAP2, IRAK3, ITGB1, ITPR2, IVD, KDM3A, KIF16B, KIT, LGMN, LIPA, LPGAT1, LRP6, LSR, LY86, LYN, MAPKAP1, MAPRE2, MBOAT2, MDM2, ME1, MET, MMUT, MORC2, MTMR2, MYO5A, MYOF, NAPEPLD, NFKB1, NPC1, NSMAF, NTNG1, NTRK2, OAS2, P4HB, PAPPA, PAQR5, PBX1, PCCA, PCCB, PCLO, PCSK5, PCYOX1, PDE4D, PDGFRA, PDHA1, PDHB, PDK1, PDK2, PDSS2, PEBP1, PHYH, PIK3AP1, PIP5K1B, PLA2G7, PLA2R1, PLCB2, PLCE1, PLCG2, PLCL1, PLD1, PLEK, PLEKHA2, PLIN2, PLSCR1, PLXNA3, PMEPA1, POR, PPARA, PPARGC1A, PPT1, PRDX3, PRELID2, PREX1, PRKCA, PRKCE, PRKD1, PRKD2, PSPH, PTGES3, PTGR1, PTPN13, PYGL, RASGRP1, RBP7, RDH11, RUNX1, S100A9, SCARB1, SCP2, SDCBP, SERPINE1, SFRP1, SGPP2, SH3YL1, SLC27A2, SLIT2, SMPD1, SNX5, SOAT1, SORT1, SPARC, ST3GAL5, STC2, STRA6, STX3, SYTL3, TADA3, TBL1XR1, TGFBI, TGFBR3, THEM4, THRB, TIAM1, TIPARP, TNFAIP3, TNFRSF10B, TNFRSF1B, TNFRSF21, TRIM5, TTC7B, TYMS, UBR5, VAV1, VCAM1, VLDLR, WDFY1, YWHAH, ZDHHC2, ZDHHC3

Column: 12943_2025_2398_MOESM2_ESM.xlsx-S7-The_differentially_expressed_cholesterol_regulation_relative_mRNAs_in_si-circABCA1_cells
Genes (29): ACAT2, CD9, CDS1, CYP1A1, DHCR24, DHCR7, DUSP10, DUSP4, DUSP5, DUSP6, DUSP8, ERG28, FASN, FDFT1, FDPS, HINT2, IDI1, INSIG1, LDAF1, MVD, MVK, NPC1, PBX1, PMVK, SC5D, SCARB1, SCD, SREBF2, STARD4

Column: 12943_2025_2398_MOESM2_ESM.xlsx-S8-Gene_name
Genes (101): AACS, ABCC3, ABL2, AKAP12, AQR, ATP1A4, ATP6V1B2, CANT1, CDC5L, CDCP1, CDK5RAP3, CHD1L, CTPS2, CUL3, CUX1, DCAF1, DKC1, DNM1L, DOCK5, EIF2B3, EIF5, ENO2, EPHA2, EPHB2, ERC1, ERMP1, FAM114A1, FCHO2, FTO, GAK, GEMIN5, GFM1, GFPT2, HNRNPUL1, HPS3, IGF2BP3, IL6ST, IMPDH2, ITGA2, ITIH2, ITSN1, KHDRBS1, KIF2C, KPNA2, KRR1, LRRFIP1, MAPK8IP3, MARS1, MET, MTREX, NEK11, NOLC1, NUDCD1, NUP153, NUP214, OAT, OGDH, PACS1, PHF3, PLXND1, POGZ, POLDIP2, POLR1A, PPIL4, PRKAR2A, PRPF6, PTPRF, PUM3, RAD21, RASA1, RPAP1, RRM1, RSL1D1, RTN4, SARS1, SEC16A, SEC23IP, SEL1L3, SH3BP4, SNX1, SPECC1L, STIM1, TBCE, TECR, TJP2, TMX3, TNC, TOR1AIP1, TTC13, U2SURP, UBAP2L, UBE3C, UBE4B, USO1, USP24, UTP14A, VAV2, WASHC2C, XPNPEP1, XPOT, YTHDF3
